Source: Rummagene, which extracts columns of genes from supplementary tables. Genes are given as human symbols even where the study used another organism, and not in the table's order.

Genes (10): TMEM182, NOL10, OVOL2, TEX2, VWC2L, ESRP2, FOXA1, TNRC18, ESRP1, SEC11A
Column: animals-15-01432.nxml-Table_5-Description

Paper: PMC12108371
